Paper: PMC4567234
Source: Rummagene, which extracts columns of genes from supplementary tables. Genes are given as human symbols even where the study used another organism, and not in the table's order.

Column: opth-9-1633.nxml--Gene_locus
Genes (11): ARSB, GALNS, GLB1, GNS, GUSB, HGSNAT, HYAL1, IDS, IDUA, NAGLU, SGSH
